Paper: PMC7377936
Source: Rummagene, which extracts columns of genes from supplementary tables. Genes are given as human symbols even where the study used another organism, and not in the table's order.

Column: CPR-53-e12836-s004.docx-1-ITGBL1
Caption: internal control. The gene‐specific RT‐PCR primers used in this study are provided in Table **S3**  Table S3  Click here for additional data file
Genes (8): SMOC1, FOXQ1, CA9, KRT17, WNT6, MMP17, VEGFA, FOS

Column: CPR-53-e12836-s005.docx-0-Ensembl_ID
Caption: differentially expressed genes. The differentially expressed genes between the conditions are listed as Table **S4**  Table S4  Click here for additional data file
Genes (172): ZSWIM4, SERF1B, LTBP4, ADRB2, HK2, WNT6, TPBG, ADGRA2, LIMA1, CLIC3, VEGFA, PSG1, ALPK2, CDKN1C, PLPPR2, NTSR1, AOX1, FOS, PC, RTL8C, SREBF1, PEG10, BMP5, ITGBL1, ABHD17C, ABCG1, H6PD, HMGCS1, IRS2, MAFB, SACK1F, CSNK1E, SEMA3C, F3, PLAU, SQLE, NR2F1, ATP8B1, SGCE, TEKTIP1, IDI1, SERPINB2, PPP1R3G, SLC16A6, SCD, DACT2, SMOC1, PDZD4, CHAC1, C1QTNF1, HMGA2, MTSS1, GPCPD1, KRT18, ANO8, CAV1, DAPK1, IL33, FBLN7, KRT16, KIF21B, CPA4, ANGPTL4, GAA, TMEM45A, PROS1, MEGF6, EYA4, ARHGDIB, ADGRG3, ZXDB, ABCA1, ARNT2, CPM, PRDM1, C1QL1, SLCO4A1, MNX1, IFIT1, PKD1, ITGB4, RBFOX3, PSG4, SPAG4, SLC2A3, MMP17, NR4A1, EVA1A, HEY1, PFKFB4, PLAC8, DDIT4, CASP14, MYPN, LRP1, RHOB, EREG, IGFBP3, FPR3, DAW1, EML2, FOXF1, ARHGAP29, TNS1, SP8, AP1M2, FTH1, ERRFI1, CPLX1, COL6A2, SACK1A, EGLN3, MN1, PPFIA4, SPIRE2, FLNC, ADM2, FNDC10, PDZK1, DAB2, IL18, HLA-B, LRP3, CACNA1H, LYPD3, UNC5B, COL1A1, RTN4RL2, PLXNA3, LPL, MT1E, FOXQ1, PTPRU, MYO1G, INHBB, BEGAIN, GKN1, ZNF503, ABCA2, IGSF8, DNAH11, IGF2BP2, IL31RA, KRT17, ANKRD1, NDRG1, LOX, GPRC5B, MAFK, PSG5, FYB1, MSMO1, OTULINL, RNF182, CA9, FSCN2, NEXN, SEMA4B, FZD10, FIBCD1, SLC6A9, PLXNB3, IL1B, MYO1D, PKDCC, SEZ6L2, PORCN, ADGRG2, CEMIP, TLE2, ALDH2, DGAT2

Column: CPR-53-e12836-s005.docx-0-Gene
Caption: differentially expressed genes. The differentially expressed genes between the conditions are listed as Table **S4**  Table S4  Click here for additional data file
Genes (172): SLCO4A1, SP8, PFKFB4, PPP1R3G, MAFB, PEG10, C1QTNF1, PSG1, KRT17, ANGPTL4, PSG5, DGAT2, SCD, FLNC, IDI1, ZNF503, PC, GPCPD1, ARNT2, CLIC3, ADGRA2, IL1B, LPL, C1QL1, SEMA4B, LOX, PLAC8, SLC2A3, PROS1, FNDC10, INHBB, ABHD17C, SACK1F, ZSWIM4, SPAG4, HMGA2, MYPN, SERPINB2, FYB1, ADRB2, OTULINL, RBFOX3, IGF2BP2, PDZK1, CPA4, ARHGDIB, DDIT4, FOXF1, PTPRU, ABCA2, COL1A1, CEMIP, PRDM1, SEMA3C, PSG4, CASP14, IL18, RTL8C, TEKTIP1, TMEM45A, EYA4, ALPK2, ATP8B1, TPBG, MEGF6, NDRG1, ABCG1, EML2, EGLN3, ARHGAP29, H6PD, GKN1, FSCN2, CPM, MNX1, RTN4RL2, EVA1A, IL33, ITGBL1, VEGFA, IL31RA, COL6A2, SLC16A6, LYPD3, SGCE, KRT16, F3, CSNK1E, ADGRG3, MYO1G, MMP17, PKD1, HLA-B, AOX1, GPRC5B, EREG, ITGB4, RHOB, DAW1, BMP5, AP1M2, ANXA8, FZD10, NR4A1, IFIT1, PDZD4, FOS, BEGAIN, PPFIA4, ZXDB, CAV1, CA9, TLE2, MSMO1, SREBF1, SLC6A9, TNS1, PORCN, DACT2, WNT6, HEY1, ANO8, IGSF8, FPR3, LRP1, NR2F1, SQLE, ADGRG2, MN1, FTH1, NTSR1, RNF182, MAFK, SERF1B, HK2, FIBCD1, SACK1A, ANKRD1, FBLN7, DNAH11, CHAC1, F8A2, PKDCC, IRS2, PLAU, HMGCS1, KRT18, NEXN, LTBP4, KIF21B, DAB2, ADM2, IGFBP3, PLXNA3, SEZ6L2, FOXQ1, GAA, SPIRE2, ABCA1, MMP28, MYO1D, LRP3, ALDH2, CDKN1C, UNC5B, SMOC1, ERRFI1, LIMA1, CACNA1H, PLXNB3, CPLX1, DAPK1
